Paper: PMC4562984
Source: Rummagene, which extracts columns of genes from supplementary tables. Genes are given as human symbols even where the study used another organism, and not in the table's order.

Column: main.nxml--The_Incidence_of_Cytokine_in_Cultured_Cancer_Tissue
Caption: as compared with the tissues obtained from the stage IIA patients (P = 0.0096) (**Table 4**)  Relationship between the TNM Stages and the Incidences of Cytokine Production in Culture Medium of Three-Dimensionally Cultured Breast Cancer TissuesStage IIAIFN-γNegativeTNF-αIL-2IL-4IL-6IL-10IL-17A
Genes (5): IL2, IL17A, IL4, IL10, IL6
